Paper: PMC5664117
Source: Rummagene, which extracts columns of genes from supplementary tables. Genes are given as human symbols even where the study used another organism, and not in the table's order.

Column: genes-08-00267-s001.docx-0-Gene_ID
Caption: Click here for additional data file
Genes (23): GFRA3, UTF1, CXCR4, TAF4B, ID1, BCL6B, ETV5, GFRA2, POU3F1, TBXT, ID4, LIMK1, NRG1, NXF2, PAX7, CDH1, SALL4, CXCL12, INSL6, CCNE2, FBXW7, TERT, RET

Column: genes-08-00267-s001.docx-1-Gene_ID
Caption: Click here for additional data file
Genes (52): STAT3, SYCP2, CYP26B1, NRG3, SOHLH1, SOX3, RBMY1B, THY1, SOHLH2, NANOS2, DAZL, NEUROG3, RBMY1F, TSPY8, EGR4, PIWIL1, RB1, TSPY3, RBMY1J, FGFR3, SPO11, FGFR2, EPCAM, VRK1, TEX15, NRG1, DMRT1, TSPY1, KHDRBS3, FOXO1, UCHL1, PIWIL2, SPATA22, FGFR1, EGR2, ALDH1A2, TEX13B, TSPY4, TEX14, LY6K, SPMIP9, DAZ1, TSPAN8, SYCP1, NANOS3, TEX11, RBMY1E, TSPY2, TEX101, EGR3, FGF9, OPRL1

Column: genes-08-00267.nxml--Gene_ID
Caption: Here, we focused on selected marker genes for gonocytes and Ad spermatogonia (**Table 1**)  Differential expression of gonocyte and spermatogonial marker genes involved in self-renewal and differentiation of spermatogonial stem cells (SSCs). Absolute fold changes (logFC) and false discovery rates (FDR) of differentially expressed genes in the Ad− vs. Ad+ group, and in the GnRHa (Buserelin, INN) treated vs. untreated group are indicated. Absolute fold changes <2 are highlighted in red; n.d.: not determined, n.s.: not significantALPP/PLAPEPS8KIT/c-KITNANOGPOU5F1/OCT4TFAP2C/AP2γADGRA3/GPR125BCL6BCDH1CHD1LDAZ1DAZLDDX4/VASADMRT1ETV5FGF9FGFR3FOXO1GFRA1ID4MAGEA4NANOS2NANOS3NEUROG3PAX7PHF13/SPOC1POU2F2/OCT2RETSALL4SOHLH1SOHLH2TTAF4BTERTTHY1TSPAN8TSPY1UCHL1UTF1ZBTB16/PLZFDMRTC2/DMRT7EGR2NRG1NRG3RBMY1BRBMY1ERBMY1JTSPY4
Genes (38): DAZ1, NRG3, SOHLH2, TSPY4, RBMY1E, EGR2, THY1, RBMY1B, FGF9, FGFR3, MAGEA4, SALL4, UCHL1, UTF1, NANOS3, DAZL, NANOG, RET, FOXO1, PAX7, BCL6B, EPS8, ID4, NRG1, SOHLH1, CHD1L, TSPAN8, DMRT1, NANOS2, GFRA1, ETV5, RBMY1J, NEUROG3, TBXT, TAF4B, TSPY1, TERT, CDH1
